Paper: PMC9460130
Gene lists read by software from the paper's tables and supplementary files (Rummagene). Names were converted to human gene symbols, whatever the organism studied; row order is not kept.

Column: polymers-14-03440.nxml--Unnamed_0
Caption: to induce senescence on endothelial cells without proliferation capacity and limited release of NO. **Table 3**  Effect pf baseline and low WSS over endothelial cells, smooth muscle cells, and macrophages gene expressionWall Shear Stress (N/m2)Physiological LimitsTXNIPPKCJNKTNFaLow limitsNOX4NOTCH1
Genes (5): MAPK8, PRRT2, NOTCH1, NOX4, TXNIP
